Gene lists read by software from the paper's tables and supplementary files (Rummagene). Names were converted to human gene symbols, whatever the organism studied; row order is not kept.

Genes (16): ACTA1, ADD3, AP4M1, CAPN3, CASK, CTNNB1, CWF19L1, DYNC1H1, LMOD3, LPIN1, NBAS, PURA, RELN, SCN4A, WDR45, YES1
Column: fgene-09-00400.nxml--Mito_Carta
Caption: Genes identified in group 1 (MD-patients) were clustered according to their function (Table **5**)  Mitochondrial gene functions affected in mitochondrial patients (group 1)Mitochondrial substrate metabolismAMACRMitochondrial protein metabolism; translation and degradationAARS2MTFMT (2x)MTO1KARSQRSL1TRMUC12ORF65SPG7(2x)Mitochondrial phospholipid metabolismSERAC1*TAZETC subunits, assembly factors, cofactorsNDUFA12NDUFS7NDUFV2COQ7TMEM126BATPAF2NDUFAF5NDUFAF4TMEM126AmtDNA maintenance, replication and nucleotide metabolismRRM2BFBXL4 (2x)PYCR2Twinkle (C10ORF2)POLG1 (2x)Mitochondrial fusion and fissionSLC25A46MFN2Mitochondrial localizationC19orf12No mitochondrial localization or function reportedSLC19A3 (2x)IER3IP1SLC16A2CHRNEIARSBICD2, HPS1(multi-genic)

Genes (25): AARS2, AMACR, ATPAF2, C19orf12, CHRNE, COQ7, IARS1, IER3IP1, KARS1, MFN2, MTO1, NDUFA12, NDUFAF4, NDUFAF5, NDUFS7, NDUFV2, PYCR2, QRSL1, RRM2B, SERAC1, SLC16A2, SLC25A46, TMEM126A, TMEM126B, TRMU
Column: fgene-09-00400.nxml--Gene

Paper: PMC6194163
